Paper: PMC3783401
Source: Rummagene, which extracts columns of genes from supplementary tables. Genes are given as human symbols even where the study used another organism, and not in the table's order.

Column: pone.0075359.s002.doc-0-Symbol
Caption: (DOC)  Click here for additional data file
Genes (11): OPRD1, MC1R, COMT, GAL, GRK3, OPRK1, ABCB1, SLCO1B1, STAT6, DRD2, UGT2B7
